Paper: PMC3575678
Source: Rummagene, which extracts columns of genes from supplementary tables. Genes are given as human symbols even where the study used another organism, and not in the table's order.

Column: v1.xml-Table_4-Unnamed_1
Genes (12): ATG10, CXADR, DCPH1, DOP1B, ENPP1, IQGAP2, L3MBTL3, MRPS27, NOX3, RSPO3, THBS4, TXLNB
